Gene lists read by software from the paper's tables and supplementary files (Rummagene). Names were converted to human gene symbols, whatever the organism studied; row order is not kept.

Genes (34): REEP5 UBE2N CD9 CD99 RRAS2 CD63 ACAT2 VAMP5 UBE2M EPS8L1 PTGFRN RTN4 MCAM PRAF2 LUC7L3 STOM ECSCR UBE2K TM4SF1 PLSCR1 UFC1 CYB5B CD44 ACAT1 CD81 TMX1 PLP2 SLC16A3 VAMP3 ITM2B ALDH18A1 RHOB SRSF11 IFITM3
Column: mmc1.pdf-1-ENSEMBL_ID; mmc1.pdf-1-Gene

Genes (37): RPL35A GATD3 SEC22B CPT1A UBE2D1 TFRC BUB3 FTH1 RALA WFDC12 DDX17 ARL6IP5 CTNND1 SRI SLC44A2 PFKL PFKP TXNRD1 YKT6 CDK17 RPL13A GNAI2 TMX3 RPS9 SLC16A1 AGTRAP EIF3B GLUL AKAP12 UBE2L3 CKAP4 MRPL12 PRP4K ABCE1 RPL10A RAB13 UBA1
Column: mmc1.pdf-2-ENSG00000197870

Genes (37): SLC16A1 SRI AGTRAP PFKP RALA RPL35A AKAP12 PRP4K GNAI2 LOC102724023 DDX17 GLUL UBE2L3 UBE2D1 TMX3 SLC44A2 CPT1A RPS9 WFDC12 CDK17 RAB13 EIF3B CTNND1 ABCE1 YKT6 RPL10A CKAP4 TFRC TXNRD1 UBA1 MRPL12 FTH1 PFKL RPL13A BUB3 ARL6IP5 SEC22B
Column: mmc1.pdf-2-PRB3

Genes (35): RPL18 FHL1 COLGALT1 CORO1B EFEMP1 USP5 PPP2R2A MYOF LUC7L2 ERP29 CPPED1 DNASE2 AKR1A1 RAB35 YBX1 LEPROT COTL1 PSMD13 PAFAH1B1 GDPD3 LAMB1 ARPC4 RTN3 EIF2S2 SF3B1 MTCH2 SLC25A11 PSAPL1 TUBA4A FASN FGB GPATCH8 SRSF3 ZYX SCARB2
Column: mmc1.pdf-3-ENSG00000181163; mmc1.pdf-3-NPM1

Genes (37): DNM2 HADHB SLC25A24 ACADVL SARS1 CYC1 ARRB1 NDUFV1 RPL27 STOML2 RPL10 OGDH TARS1 PPP3CA H4C1 SERPINB6 GNAS GPX1 ETFB CTSZ CAV2 VDAC2 AK2 CAPZA2 PSMC2 RPS17 ENDOD1 RPL31 RPL36 ACTG1 FKBP1A GDI1 RNASE7 HNRNPL GLO1 BCAP31 RAB1A
Column: mmc1.pdf-4-ENSG00000244687; mmc1.pdf-4-UBE2V1

Genes (34): RAB2A TUBA1B KHSRP CDC42 SFN NDUFS1 SEC31A LCE1F GLG1 CAV1 QARS1 PRDX5 RPL19 ALDH2 CNN2 ACTB RPL11 RPL17 RPS23 RPL34 UQCRC2 TM9SF3 MYL6 ALDH1A1 RPL4 MAPK1 ESD SRSF2 DDOST IMPDH2 CCT7 ERO1A TINAGL1 ASPH
Column: mmc1.pdf-5-ENSG00000117519

Genes (35): KHSRP MYL6 DDOST ESD MAPK1 MT-CO2 RPL4 RPL17 PRDX5 UQCRC2 ALDH2 CCT7 NDUFS1 LCE1F SFN RAB2A RPS23 IMPDH2 ACTB ALDH1A1 RPL11 RPL34 ERO1A CDC42 ASPH SRSF2 RPL19 QARS1 CAV1 TUBA1B TINAGL1 SEC31A TM9SF3 GLG1 CNN2
Column: mmc1.pdf-5-CNN3

Genes (36): SEC61B RPLP2 VCP SEC24C SEPTIN2 SHMT2 TMED2 CRIP2 TUBB SSB FABP4 PDIA6 PSMD11 EIF4G1 RHOA RPL13 GSTO1 SEPTIN7 IMPA1 ERP44 SUMO4 RPS12 APOL2 ATG3 S100A6 SEC11A HSPE1 RPL12 EPPK1 MARCKSL1 RPS28 TPD52L2 PPM1F PITHD1 SBDS RAB5C
Column: mmc1.pdf-6-ENSG00000184743

Genes (35): IMPA1 SEPTIN2 RPS12 TPD52L2 HSPE1 PDIA6 SEC24C SHMT2 APOL2 SEC61B SUMO4 ATG3 RHOA S100A6 ERP44 SSB PSMD11 RPLP2 TMED2 GSTO1 RPS28 EPPK1 TUBB PITHD1 SEPTIN7 CRIP2 EIF4G1 RAB5C PPM1F SBDS SEC11A RPL12 RPL13 VCP FABP4
Column: mmc1.pdf-6-ATL3

Genes (36): TMEM109 CFL1 GNB2 CCT5 APMAP CSRP1 USO1 VDAC1 EEF1D RPL32 RPL5 PRDX6 NME1 RPL35 CPNE1 TECR NARS1 RAN PRCP PRMT1 ARPC1B MAT2A RBX1 CYFIP1 MAOA CORO1C SFPQ IL36G PDHA1 VPS35 CTSB CAND1 CAVIN1 SERPINB1 TRAP1 ALDH3A2
Column: mmc1.pdf-7-ENSG00000058668; mmc1.pdf-7-ATP2B4

Genes (32): BTN1A1 DSTN ILF3 YWHAH RAB7A LY6D DPM3 TAGLN2 PDCD4 HLA-A LTA4H SEC61A1 RPS3A CD59 CAD GLA TMSB4X RPL22 GMFG SNRPD3 ARPC2 LDHA EIF3G TXNDC5 GNB1 GAPDH MATR3 LOC102724594 ARHGDIA CCT6A PLOD2 RPL7
Column: mmc1.pdf-8-ENSG00000119396; mmc1.pdf-8-RAB14

Genes (36): SCGB2A1 DDX5 CAMK2D RPL28 RPS5 CLIC1 CNDP2 GARS1 GPX4 CLIC4 HNRNPU HMOX2 ASAH1 GLUD1 YWHAQ EDNRB MYL12B TPM4 COL4A2 EEF1G VAT1 SERBP1 RPS6 PLPP1 PFN1 PDLIM1 NACA ACTN4 RPSA RPLP0 CAPN2 ITGB3 PPP2R1A APEX1 RPS3 LGALS1
Column: mmc1.pdf-9-ENSG00000196419; mmc1.pdf-9-XRCC6

Genes (33): TGM2 CCT3 YBX3 DAD1 RECQL DPYSL2 HSPG2 SLC25A3 EIF2S3 GRHPR RSU1 EIF4A1 FLNC RPL6 XRCC5 YWHAZ HSPH1 PSME1 DHX9 PGAM1 KIF5B P4HB RPL3 SEC23A MYO6 RANGAP1 RACK1 ATP2A2 DYSF ARF4 MTHFD1 SND1 PSMD2
Column: mmc1.pdf-10-ENSG00000138095; mmc1.pdf-10-LRPPRC

Genes (17): PECAM1 SYNCRIP CANX HSP90AB1 CAPZB PHB1 SQOR RPN1 FLNB HNRNPD PTMA S100A13 RPS2 EEF2 EHD2 ANXA3 VWF
Column: mmc1.pdf-11-ENSG00000105835; mmc1.pdf-11-NAMPT

Genes (32): SON SNAP23 RRAS CD151 SCAMP4 TSPAN14 TMX1 TMED1 GNAQ IFITM3 ECSCR GLUL CTSL PLP2 TMEM50A SERINC1 PRAF2 PLSCR4 ITM2B CD44 TRAPPC3 TM4SF1 GNA13 CLDN11 PALM SCAMP2 GOLGA7 CMTM7 ADGRL4 GNA11 CD99 SRSF11
Column: mmc1.pdf-12-ENSEMBL_ID; mmc1.pdf-12-Gene

Genes (33): SERPINB3 REEP5 SNRNP70 PLSCR1 UBE3A NUMA1 RRAS2 UBE2G1 CD81 VAMP3 UBE2L3 ACAT2 SRRM1 SERPINB4 LUC7L3 F2R UBE2M SLC2A12 NCEH1 UFC1 FLOT2 CKAP4 CD9 RHOB SLC35F6 LMF2 LEPROT MCAM M6PR HAGH UBE2K STOM CD38
Column: mmc1.pdf-13-ENSG00000123728; mmc1.pdf-13-RAP2C

Genes (35): LUC7L2 UBE2N RNPS1 TXNRD2 TMEM97 TRPV2 ACP3 PTGFRN MLEC RFTN1 MRPS18B IL36G TFRC MT2A MMP14 PRP4K TAP1 HCCS GLTP PKP3 DDX46 CLDN5 ATG3 VAMP5 LGALS7 S100A8 APOB TIE1 UBE2J1 SCARB2 LYN QKI TSPAN6 UBE2D1 UBA1
Column: mmc1.pdf-14-ENSG00000135124; mmc1.pdf-14-P2RX4

Genes (36): MCU RALB DLAT SLC44A2 RBM14 RPS9 UBA6 SELENOF MTDH EDNRB TYMP HACD3 MYOF CCDC25 ATP2C1 CTSZ SLC16A1 THEM6 CYB5B CAV2 GNAI2 CD36 NDUFA9 RPS26 UBA2 AKAP12 KLK5 AGTRAP THUMPD1 UBA3 FTL UBE2Z RALA GNAI3 RPL18 GPX1
Column: mmc1.pdf-15-ENSG00000198431; mmc1.pdf-15-TXNRD1

Genes (31): RTN3 STING1 HADHB ACAT1 RPL36 SRSF4 FTH1 ZZEF1 CAMK2D COLEC12 MRPL12 PVR FASN LNPEP GIMAP5 GPD2 TMX3 IGF2R SLC16A3 GFPT1 RPL34 ECE1 TUBA4A CTNND1 GAPDH RPL32 RTN4 HMOX2 CAV1 RPL4 HERC4
Column: mmc1.pdf-16-ENSG00000206341; mmc1.pdf-16-HLA-H

Genes (39): VAMP3 CD99 REEP5 HLA-G UBE2N SERINC3 SCAMP1 MCAM UBE2K TMX1 PLSCR4 STOM HMGCS1 PLSCR3 PRAF2 PALM SCAMP3 PLP2 TM4SF1 PSMC5 SLC44A2 ITM2B SNAP23 RRAS2 FLOT1 VAMP5 IFITM3 NRAS TRAPPC3 CD151 CD9 CTSL PTGFRN SERINC1 CD81 SLC35F6 TMEM50B UBE2M SELENOK
Column: mmc1.pdf-18-ENSEMBL_ID; mmc1.pdf-18-Gene

Genes (39): ARPC2 RHOB UQCC2 UBA2 CD63 KHDRBS1 UBA6 FLOT2 PRP4K GPX1 FLT4 PSMC1 GNAS ELOVL1 ACAT2 STARD3NL GNB1 APEX1 TSPAN14 PDLIM5 RALB HLA-C TSPAN15 UBE2L3 TMX3 SCAMP4 RALA ITGB4 CKAP4 FTH1 UBE2G1 SCARB1 MMP14 LARS1 TM4SF18 TMEM50A GNAI2 CLDN5 QKI
Column: mmc1.pdf-19-ENSG00000175792; mmc1.pdf-19-RUVBL1

Genes (38): MAP1B UROD S100A6 TBC1D4 THEM6 HM13 CAVIN1 ENDOD1 CYC1 MYOF SCARB2 MCM3 RPL37A GDI1 HADHB DLAT CAV2 CTSZ ECE1 RPL11 ATG3 KCTD12 AGTRAP SWAP70 KLC1 RTN4 TXNRD1 HNRNPH1 CRIP2 ADSS2 PSMD11 EFHD2 CTNND1 NPC1 VDAC3 PAFAH1B1 HDGF PLSCR1
Column: mmc1.pdf-20-ENSG00000110917; mmc1.pdf-20-MLEC

Genes (37): VDAC2 HMOX2 CDC42 ACTA2 UBA1 PCBP1 RAB8B CIAPIN1 RAB35 RAB5C EFTUD2 RPS20 GLO1 ARL6IP5 NCBP1 ARHGAP29 ZYX STING1 SNRNP70 SET CFL1 GIMAP5 RAB8A CSRP1 PGM3 ECPAS SERBP1 CASP3 EDNRB SERPINB6 DENR PIEZO1 TMPO FKBP10 AHCYL2 RPS12 IARS2
Column: mmc1.pdf-21-ENSG00000069345; mmc1.pdf-21-DNAJA2

Genes (37): WASF2 TES RPL23 COX4I1 AKAP12 PRPF38A BCAP31 GSR ADD1 NME1 GBE1 YWHAH DNM1L NUMA1 FERMT3 CLIC1 EIF5 NT5E EEF1B2 EIF4E RAP1B YWHAG RANBP1 NCEH1 EIF4A3 MIF PGM2L1 DDX19A LUC7L3 NOP56 TSPO FASN ACTG1 TFRC SUN1 ADH5 DAD1
Column: mmc1.pdf-22-ENSG00000198682; mmc1.pdf-22-PAPSS2

Genes (35): PPP2R1A ARCN1 SYNCRIP CAV1 ITGA6 HNRNPR TUBA1C ACIN1 DSTN SEC22B STAT5A SEC23A TUBB6 PRPF38B CCT6A PFAS KMT2C MAPK1 RBM25 PSMD6 PRDX6 CALR NUP107 UQCRC1 PSMC6 SEPTIN7 LGALS1 SLC25A1 IMPDH2 SRSF11 RAB6A ARHGAP18 TMEM97 API5 DDX1
Column: mmc1.pdf-23-ENSG00000170348; mmc1.pdf-23-TMED10

Genes (39): ACADVL SUPT16H MYO1D PCBP2 BUB3 FHL1 EIF5A ILF2 PABPC1 PYGL DCXR PLOD3 CORO1B TXNDC5 PGLS ARPC1B PDCD4 DECR1 RAN PPP1CB NUTF2 CALM1 VAPA CS ASPH LACTB FGA GUSB ANXA3 HACD3 ACTBL2 LBR NARS1 RTN3 SART3 CLIC4 PRKAR1A WFS1 ACTB
Column: mmc1.pdf-24-ENSG00000130309; mmc1.pdf-24-COLGALT1

Genes (35): SEC13 CUL2 EPHX1 EIF2S2 TXNL1 ITPRIP ASAP2 RPS5 PSME2 APIP NRP2 AFDN MTHFD1L AP3B1 DDX46 RDX AIMP1 TOMM70 GLOD4 NUDC RAB18 PARVA UQCRFS1 AP1G1 VPS26A SLC3A2 PPA2 PLPP1 RAB14 ETFB UQCRC2 TXLNA PTK2 TAGLN2 FLII
Column: mmc1.pdf-25-ENSG00000167004; mmc1.pdf-25-PDIA3

Genes (36): TUBB4B KIF13B TPD52L2 ANP32A CYB5R3 CNOT1 SRSF1 PDIA5 RPS26 RHOA NONO S100A11 GBF1 TMEM43 TKT ARF4 TRIM28 SLC30A7 DNAJC7 PSMD14 THRAP3 APP SARS1 ALDH1A1 DNAJB4 RPLP0 ANPEP YWHAQ APMAP PRCP LMNB2 PTMA RHOG SMC4 PITHD1 ADD3
Column: mmc1.pdf-26-ENSG00000073969; mmc1.pdf-26-NSF

Genes (35): RPS7 NDUFS1 TPM3 NDUFV1 NASP ARMCX3 RPS8 RPL12 P4HB SRRM1 SNX1 CANX TPP1 PFKL EFEMP1 GSPT1 RBMX PI4KA EIF3E OTUB1 DDAH1 ESD PTP4A1 ILK TPT1 SMC1A REXO2 GSTO1 LIMS1 ARPC4 MYL6 CD59 SAR1A SLC25A3 FSCN1
Column: mmc1.pdf-27-ENSG00000273703; mmc1.pdf-27-H2BC14

Genes (31): TRAPPC3 CLDN5 PLP2 MCAM SNAP23 ITM2B UBA3 PLSCR4 REEP5 SCAMP4 TM4SF1 CD63 M6PR MLEC UFC1 SLC35F6 UBA6 PLSCR3 RRAS2 SERINC1 VAMP3 UBE2L3 CD99 TMX1 CD81 STOM CD151 ACADVL UBE2G1 RHOB UBE2M
Column: mmc1.pdf-28-ENSEMBL_ID; mmc1.pdf-28-Gene_Symbol

Genes (34): PLSCR1 EIF4A3 RTN3 IFITM3 RALA HLA-C SCGB1D1 FLOT2 RTN4 NPC1 FLT4 TSPAN14 ECSCR ARF4 GNAS PTGFRN LIMS1 ETFB PRAF2 CD9 TMEM50A CTTNBP2NL SCAMP3 UBE2K PRXL2A SLC44A2 SELENOK UBE2N RBP1 VAMP5 PALM HLA-G TSPAN15 LBR
Column: mmc1.pdf-29-ENSG00000005194; mmc1.pdf-29-CIAPIN1

Genes (35): S100A10 CTSL KLC1 HOOK3 GBE1 RRP12 CRIP2 S100A6 LSS DAD1 RAB3GAP2 ACAT2 SLC16A3 DSTN ECE1 XPOT ELOVL1 NRAS TFRC ACTA2 RALB VDAC3 EIF3J FTH1 GNAI2 TXNRD1 AIMP1 SCARB2 ATG3 GJA1 GPX1 TMEM33 IMPDH2 AP1G1 CTSZ
Column: mmc1.pdf-30-ENSG00000163762; mmc1.pdf-30-TM4SF18

Genes (35): UBA1 TPM3 EIF2S1 IFI16 PSMC6 ITGB4 SERPINA1 RCC2 RER1 CORO7 XK RPS12 PRP4K PPFIBP1 EBP CEMIP2 CAV2 QKI ATP2C1 CKAP4 TES PITHD1 YKT6 MAPRE1 CYC1 CARS1 MAPK1 DDAH1 DST FXR1 ACTBL2 TIE1 ESD GSPT1 FHL1
Column: mmc1.pdf-31-ENSG00000115419

Genes (34): ITGB4 ESD CORO7 CEMIP2 EIF2S1 YKT6 QKI DST CKAP4 MAPRE1 PPFIBP1 SERPINA1 CYC1 TPM3 PITHD1 CARS1 RCC2 RPS12 ACTBL2 TIE1 GSPT1 PRP4K UBA1 EBP ATP2C1 CAV2 RER1 TES FHL1 IFI16 MAPK1 PSMC6 FXR1 DDAH1
Column: mmc1.pdf-31-GLS

Genes (33): EFHD2 SF3B2 RPS20 MYOF KCTD12 FAM120A CORO1B WNK1 RHOA POLD1 EHD1 CAV1 CPNE1 PLCG1 ALDH2 CYB5B BCAP31 GNB2 ENDOD1 PDLIM5 ACTB ANGPT2 NDUFS7 RPS18 APEX1 NOP56 ARRB1 UBA2 STING1 RALY ZYX DLAT PDLIM1
Column: mmc1.pdf-32-ENSG00000138029; mmc1.pdf-32-HADHB

Genes (34): HNRNPUL1 NUTF2 UBE2O PDE2A NDUFV1 YWHAH ACADM LNPEP RPL22 NUDT5 ABCE1 RTCB LUC7L3 PDCD4 NDRG1 EIF2S3 PRDX6 EIF3E RPL5 RAB35 PDLIM7 ARHGDIA PPP5C ADD1 MYL6 CFL1 GEMIN5 AHCYL2 NDUFS1 PI4KA EIF5A UBE2V1 PGAM1 ACTG1
Column: mmc1.pdf-33-ENSG00000142676; mmc1.pdf-33-RPL11

Genes (33): PFN1 DNAJB4 ANP32B LGALS1 PSMB7 COLGALT1 GALNT1 PELP1 UQCRFS1 MIF VDAC2 CYB5R3 TRAP1 MTA2 NUMA1 GLOD4 RBBP4 TCP1 NUP160 ARHGAP17 PSMB6 PPP1CB ARPC1B CLIC4 FASN ACTR3 RPL12 GSR GOLGA3 PLOD3 PABPC1 RAB11B PIEZO1
Column: mmc1.pdf-34-ENSG00000140350; mmc1.pdf-34-ANP32A

Genes (33): PLPP1 CNBP LAS1L RAN RPS5 TUBB ASPH XK SQSTM1 BUB3 CBX3 SELENBP1 TINAGL1 SLC25A6 EFEMP1 RUVBL1 SEC13 CLIC1 ADD3 MTHFD1L RPS8 KHDRBS1 GNB1 RPS17 RBM25 SRRM2 SERPINB6 YWHAZ HMGB1 TPT1 PCYOX1 GNS TMBIM1
Column: mmc1.pdf-35-ENSG00000138668

Genes (33): EFEMP1 TUBB GNS TINAGL1 HMGB1 RPS5 BUB3 RPS17 PLPP1 LAS1L YWHAZ KHDRBS1 SEC13 RAN TMBIM1 MT-CO2 CNBP RBM25 GNB1 SLC25A6 SRRM2 TPT1 RPS8 ADD3 SQSTM1 SELENBP1 SERPINB6 MTHFD1L CBX3 PCYOX1 CLIC1 RUVBL1 ASPH
Column: mmc1.pdf-35-HNRNPD

Genes (33): PARK7 PSME2 DNAJC7 HNRNPC CSRP1 RACK1 TAGLN2 AKAP12 PPIB HP1BP3 PSMD11 PTPN23 GBF1 PCBP2 FABP4 YWHAG GSTO1 VCP CCT5 DECR1 EIF2S2 TP53BP1 CTNND1 NCAPH AP1B1 HM13 TGFBR2 ENO3 MCM3 PLA2G2A GDI1 WFS1 LMNB2
Column: mmc1.pdf-36-ENSG00000100504; mmc1.pdf-36-PYGL

Genes (34): PRPF19 ARL6IP5 TPM1 DCTN2 ILK CTPS1 CCT6A TMED10 PRCP ANXA3 CANX TXLNA EPS15 ATP6V1A SNCG PALD1 CAPZA2 NUP155 WARS1 SYNE2 LTA4H NANS AGTRAP PSMC2 SLC25A3 DBN1 SLC3A2 CTSS SEC24C CS TXNL1 SLC25A5 RECQL NSF
Column: mmc1.pdf-37-ENSG00000130158; mmc1.pdf-37-DOCK6

Genes (33): TUBA1B MARCKSL1 DDX46 LAMB2 CPT1A ALDH1A1 PKM RPL10A UQCRC2 DPP4 PLBD2 NONO STAT3 DLST RNH1 RPLP0 NASP HDGFL2 SON EMD NPC2 IPO4 RPS23 ARFGEF1 LMAN2 HSD17B12 GOT2 RPS3 RARS1 HNRNPA3 USP24 LAMP2 RAB2A
Column: mmc1.pdf-38-ENSG00000058262; mmc1.pdf-38-SEC61A1

Genes (24): FTL XK GLTP CLDN11 HAGH HACD3 GIMAP5 GNAQ GNA13 GNAI3 HMOX2 GOLGA7 GLUL CD44 EDNRB CMTM7 HERC4 GFPT1 COLEC12 GPD2 HCCS GNA11 F2R IGF2R
Column: mmc1.pdf-39-ENSG00000004468

Genes (41): RFTN1 RPL34 RPS9 LGALS7 SERPINB4 MRPS18B RAP2C SERPINB3 MTDH S100A8 RBM14 THUMPD1 SLC16A1 RNPS1 RPL36 MRPL12 MCU NCEH1 SRSF11 PVR RPL18 LYN MMP14 P2RX4 TMED1 RPS26 PKP3 SCAMP2 THEM6 SLC2A12 RPL32 SRRM1 RPL4 RRAS MT2A SNRNP70 SRSF4 TAP1 NDUFA9 LMF2 SELENOF
Column: mmc1.pdf-41-ENSG00000213625

Genes (11): TXNRD2 UBE2Z TUBA4A TRPV2 UBE2D1 ZZEF1 UBE3A TYMP TMX3 TSPAN6 UBE2J1
Column: mmc1.pdf-42-ENSG00000109084

Paper: PMC12002826
